Paper: PMC11427295
Gene lists read by software from the paper's tables and supplementary files (Rummagene). Names were converted to human gene symbols, whatever the organism studied; row order is not kept.

Column: Table1.xlsx-immune_related_genes-A2M
Genes (1374): ABCC4 ACKR1 ACKR2 ACKR3 ACKR4 ACO1 ACTA1 ACTG1 ACVR1B ACVR1C ACVR2A ACVR2B ACVRL1 ADA2 ADAR ADCYAP1R1 ADIPOQ ADIPOR1 ADIPOR2 ADM ADM2 ADRB1 ADRB2 ADRM1 AEN AGER AGRP AGT AGTR1 AGTR2 AHNAK AIMP1 AKT1 AKT2 AKT3 ALB AMBN AMELX AMH AMHR2 ANGPT1 ANGPT4 ANGPTL1 ANGPTL2 ANGPTL3 ANGPTL4 ANGPTL5 ANGPTL6 ANGPTL7 ANOS1 ANXA6 AP3B1 APLN APLNR APOBEC3A APOBEC3C APOBEC3F APOBEC3G APOBEC3H APOD APOH APOM AQP9 AR ARAF AREG ARG2 ARRB1 ARTN AVP AVPR1A AVPR1B AVPR2 AZGP1 AZU1 B2M BACH2 BCL10 BCL3 BDNF BECN1 BID BIRC5 BLNK BMP1 BMP10 BMP15 BMP2 BMP3 BMP4 BMP5 BMP6 BMP7 BMP8A BMP8B BMPR1A BMPR1B BMPR2 BPHL BPI BPIFA1 BPIFA2 BPIFA3 BPIFB1 BPIFB2 BPIFB3 BPIFB4 BPIFB6 BPIFC BRAF BRD8 BST2 BTC BTK C3 C3AR1 C5 C5AR1 C5AR2 C8G CACYBP CALCA CALCB CALCR CALCRL CALR CAMP CANX CARD11 CASP3 CAT CBL CBLB CBLC CCK CCL1 CCL11 CCL13 CCL14 CCL15 CCL16 CCL17 CCL18 CCL19 CCL2 CCL20 CCL21 CCL22 CCL23 CCL24 CCL25 CCL26 CCL27 CCL28 CCL3 CCL3L1 CCL3L3 CCL4 CCL4L1 CCL4L2 CCL5 CCL7 CCL8 CCN1 CCN2 CCN3 CCR1 CCR10 CCR3 CCR4 CCR5 CCR6 CCR7 CCR8 CCR9 CCRL2 CD14 CD19 CD1A CD1B CD1C CD1D CD1E CD209 CD22 CD244 CD247 CD28 CD320 CD3D CD3E CD3G CD4 CD40 CD40LG CD48 CD70 CD72 CD74 CD79A CD79B CD81 CD86 CD8A CD8B CDC42 CDH1 CDK4 CDNF CELA1 CER1 CETP CGA CGB1 CGB2 CGB3 CGB5 CGB7 CGB8 CHGA CHGB CHIT1 CHP1 CHP2 CHUK CIITA CKLF CLCF1 CLDN4 CLEC11A CLEC4M CMA1 CMKLR1 CMTM1 CMTM2 CMTM3 CMTM4 CMTM5 CMTM6 CMTM7 CMTM8 CNTF CNTFR COLEC10 COLEC12 CORT CR2 CRABP1 CRABP2 CREB1 CRH CRHR1 CRHR2 CRIM1 CRIPTO CRIPTO3 CRLF1 CRLF2 CRLF3 CRP CSF1 CSF1R CSF2 CSF2RA CSF2RB CSF3 CSF3R CSH1 CSH2 CSHL1 CSK CSPG5 CSRP1 CST4 CTF1 CTLA4 CTSB CTSE CTSG CTSL CTSS CX3CL1 CX3CR1 CXCL1 CXCL10 CXCL11 CXCL12 CXCL13 CXCL14 CXCL16 CXCL17 CXCL2 CXCL3 CXCL5 CXCL6 CXCL8 CXCL9 CXCR1 CXCR2 CXCR3 CXCR4 CXCR5 CXCR6 CYBB CYLD CYSLTR1 CYSLTR2 DAXX DCD DCK DDX17 DEFA1 DEFA1B DEFA3 DEFA4 DEFA5 DEFA6 DEFB1 DEFB103A DEFB103B DEFB104A DEFB104B DEFB105A DEFB105B DEFB106A DEFB106B DEFB107A DEFB107B DEFB108B DEFB110 DEFB112 DEFB113 DEFB114 DEFB115 DEFB116 DEFB118 DEFB119 DEFB121 DEFB123 DEFB124 DEFB125 DEFB126 DEFB127 DEFB128 DEFB129 DEFB130A DEFB130B DEFB131A DEFB131B DEFB132 DEFB134 DEFB135 DEFB136 DEFB4A DEFB4B DES DHX58 DKK1 DLL4 DMBT1 DUOX1 DUOX2 EBI3 ECD ECPAS EDN1 EDN2 EDN3 EDNRA EDNRB EED EGF EGFR EIF2AK2 ELANE ELAVL1 ELN ENDOU ENG EPGN EPO EPOR EPPIN ERAP1 ERAP2 EREG ESM1 ESR1 ESR2 ESRRA ESRRB ESRRG F2R F2RL1 FABP12 FABP2 FABP3 FABP4 FABP5 FABP6 FABP7 FABP9 FAM3B FAM3C FAM3D FAS FASLG FCER1G FCGR2B FCGR3A FCGR3B FCGRT FCN2 FGA FGF1 FGF10 FGF11 FGF12 FGF13 FGF14 FGF16 FGF17 FGF18 FGF19 FGF2 FGF20 FGF21 FGF22 FGF23 FGF3 FGF4 FGF5 FGF6 FGF7 FGF8 FGF9 FGFR1 FGFR2 FGFR3 FGFR4 FGFRL1 FGR FIGNL2 FLT1 FLT3 FLT3LG FLT4 FOS FPR1 FPR2 FSHB FSHR FURIN FYN GAL GALP GALR2 GALR3 GAST GBP2 GCG GCGR GDF1 GDF10 GDF11 GDF15 GDF2 GDF3 GDF5 GDF6 GDF7 GDF9 GDNF GFAP GH1 GH2 GHR GHRH GHRHR GHRL GHSR GIP GIPR GKN1 GLP1R GLP2R GMFB GMFG GNAI1 GNLY GNRH1 GNRH2 GNRHR GPER1 GPHA2 GPHB5 GPI GPR17 GPR32 GPR33 GRAP2 GRB2 GREM1 GREM2 GRK2 GRN GRP GSK3B GUCA2A GZMB HAMP HBEGF HCK HCST HDAC1 HDGF HDGFL3 HFE HGF HJV HLA-A HLA-B HLA-C HLA-DMA HLA-DMB HLA-DOA HLA-DOB HLA-DPA1 HLA-DPB1 HLA-DQA1 HLA-DQA2 HLA-DQB1 HLA-DRA HLA-DRB1 HLA-DRB3 HLA-DRB4 HLA-DRB5 HLA-E HLA-F HLA-G HMGB1 HMOX1 HNF4A HNF4G HRAS HRG HSP90AA1 HSP90AB1 HSPA1A HSPA1B HSPA1L HSPA2 HSPA4 HSPA5 HSPA6 HSPA8 HTN1 HTN3 HTR1A HTR3A HTR3B HTR3C HTR3D HTR3E IAPP ICAM1 ICAM2 ICOS IDO1 IFI30 IFIH1 IFITM1 IFNA1 IFNA10 IFNA13 IFNA14 IFNA16 IFNA17 IFNA2 IFNA21 IFNA4 IFNA5 IFNA6 IFNA7 IFNA8 IFNAR1 IFNAR2 IFNB1 IFNE IFNG IFNGR1 IFNGR2 IFNK IFNL1 IFNL2 IFNL3 IFNLR1 IFNW1 IGF1 IGF1R IGF2 IGF2R IGH IGK IGL IKBKB IKBKE IKBKG IL10 IL10RA IL10RB IL11 IL11RA IL12A IL12B IL12RB1 IL12RB2 IL13 IL13RA1 IL13RA2 IL15 IL15RA IL16 IL17A IL17B IL17C IL17D IL17F IL17RA IL17RB IL17RC IL17RD IL17RE IL18 IL18R1 IL18RAP IL19 IL1A IL1B IL1R1 IL1R2 IL1RAP IL1RN IL2 IL20 IL20RA IL20RB IL21 IL21R IL22 IL22RA1 IL22RA2 IL23A IL23R IL24 IL25 IL26 IL27 IL27RA IL2RA IL2RB IL2RG IL3 IL31 IL31RA IL32 IL33 IL33R IL34 IL36A IL36B IL36G IL36R IL36RN IL37 IL38 IL3RA IL4 IL4R IL5 IL5RA IL6 IL6R IL6ST IL7 IL7R IL9 IL9R ILK INHA INHBA INHBB INHBC INHBE INPP5D INS INS-IGF2 INSL3 INSL4 INSL5 INSL6 INSR IREB2 IRF1 IRF3 IRF5 IRF7 IRF9 ISG15 ISG20 ISG20L2 ITGAL ITGAV ITGB2 ITK JAG1 JAG2 JAK1 JAK2 JUN JUND KCNH2 KDR KIR2DL1 KIR2DL2 KIR2DL3 KIR2DL4 KIR2DL5A KIR2DS1 KIR2DS3 KIR2DS4 KIR2DS5 KIR3DL1 KIR3DL2 KIR3DL3 KITLG KL KLKB1 KLRC1 KLRC2 KLRC3 KLRC4 KLRD1 KLRK1 KNG1 KRAS LACRT LALBA LANCL1 LAT LBP LCK LCN1 LCN10 LCN12 LCN15 LCN2 LCN6 LCN8 LCN9 LCNL1 LCP2 LEAP2 LECT2 LEFTY1 LEFTY2 LEP LEPR LGMN LGR4 LGR5 LGR6 LHB LHCGR LIF LIFR LILRB3 LIMS1 LMBR1 LMBR1L LOC102723407 LOC102724971 LPA LRP1 LRSAM1 LTA LTB LTB4R LTB4R2 LTBP1 LTBP2 LTBP3 LTBP4 LTBR LTF LYN LYZ MALT1 MANF MAP2K1 MAP2K2 MAP3K14 MAP3K8 MAPK1 MAPK14 MAPK3 MAPK8 MAPT MARCO MASP1 MASP2 MAVS MBL2 MC1R MC2R MC3R MC4R MCHR1 MCHR2 MDK MET MIA MICA MICB MIF MLN MLNR MMP12 MMP9 MPL MPO MR1 MSR1 MSTN MTNR1A MTNR1B MUC4 MUC5AC MX1 MX2 MYDGF NAMPT NCK1 NCK2 NCOR2 NCR1 NCR2 NCR3 NDP NDRG1 NEDD4 NENF NEO1 NFAT5 NFATC1 NFATC2 NFATC3 NFATC4 NFKB1 NFKBIA NFKBIB NFKBIE NFKBIZ NFYA NFYB NFYC NGF NGFR NLRX1 NMB NMBR NOD1 NOD2 NODAL NOS1 NOS2 NOX1 NOX3 NOX4 NOX5 NPFF NPPA NPPB NPPC NPR1 NPR3 NPY NR0B1 NR0B2 NR1D1 NR1D2 NR1H2 NR1H3 NR1H4 NR1I2 NR1I3 NR2C1 NR2C2 NR2E1 NR2E3 NR2F1 NR2F2 NR2F6 NR3C1 NR3C2 NR4A1 NR4A2 NR4A3 NR5A1 NR5A2 NR6A1 NRAS NRG1 NRG2 NRG3 NRG4 NRP1 NRP2 NRTN NTF3 NTF4 NTS NUDT6 OAS1 OASL OBP2A OBP2B OGFR OGN OLR1 OPRD1 OPRK1 OPRL1 OPRM1 ORM1 ORM2 OSGIN1 OSM OSMR OSTN OXT OXTR PAEP PAK1 PAK2 PAK3 PAK4 PAK5 PAK6 PCSK1 PCSK2 PDCD1 PDF PDGFA PDGFB PDGFC PDGFD PDGFRA PDGFRB PDGFRL PDIA2 PDIA3 PDK1 PDYN PENK PF4 PF4V1 PGC PGF PGLYRP1 PGLYRP2 PGLYRP3 PGLYRP4 PGR PGRMC2 PI15 PI3 PIK3CA PIK3CB PIK3CD PIK3CG PIK3R1 PIK3R2 PIK3R3 PIK3R5 PLA2G2A PLAAT4 PLAU PLAUR PLCG1 PLCG2 PLSCR1 PLTP PLXNA1 PLXNA2 PLXNA3 PLXNA4 PLXNB1 PLXNB2 PLXNB3 PLXNC1 PLXND1 PMCH PML PMP2 PNOC POMC PPARA PPARD PPARG PPBP PPIA PPP3CA PPP3CB PPP3CC PPP3R1 PPP3R2 PPP4C PPY PRDX1 PRDX2 PRF1 PRKCA PRKCB PRKCG PRKCQ PRL PRLH PRLHR PRLR PROC PROCR PROK1 PROK2 PRTN3 PSMB8 PSMC1 PSMC2 PSMC3 PSMC4 PSMC5 PSMC6 PSMD1 PSMD10 PSMD11 PSMD13 PSMD14 PSMD2 PSMD3 PSMD4 PSMD5 PSMD6 PSMD7 PSMD8 PSME1 PSME2 PSME3 PSPN PTAFR PTGDR PTGDR2 PTGDS PTGER1 PTGER2 PTGER3 PTGER4 PTGFR PTGS2 PTH PTH1R PTH2 PTH2R PTHLH PTK2 PTK2B PTN PTPN11 PTPN6 PTPRC PTX3 PYY QRFP R3HDML RABEP1 RABEP2 RAC1 RAC2 RAC3 RAET1E RAET1G RAET1L RAF1 RARA RARB RARG RASGRP1 RASGRP3 RBP1 RBP2 RBP4 RBP5 RBP7 REG1A REG3G RELA RELB RETN RETNLB RFX5 RFXANK RFXAP RHOA RIGI RLN1 RLN2 RLN3 RNASE2 RNASE3 RNASE7 RNASEL ROBO1 ROBO2 ROBO3 RORA RORB RORC RSAD2 RXFP1 RXFP2 RXFP3 RXRA RXRB RXRG S100A1 S100A10 S100A11 S100A12 S100A13 S100A14 S100A16 S100A2 S100A3 S100A5 S100A6 S100A7 S100A7A S100A8 S100A9 S100B S100G S100P S100Z S1PR1 S1PR2 SAA1 SAA2 SBDS SCG2 SCGB3A1 SCT SCTR SDC1 SDC2 SDC3 SDC4 SECTM1 SEM1 SEMA3A SEMA3B SEMA3C SEMA3D SEMA3E SEMA3F SEMA3G SEMA4A SEMA4B SEMA4C SEMA4D SEMA4F SEMA4G SEMA5A SEMA5B SEMA6A SEMA6B SEMA6C SEMA6D SEMA7A SEMG1 SEMG2 SEPTIN7 SERPINA3 SERPIND1 SFTPA1 SFTPA2 SFTPD SH2D1A SH2D1B SH3BP2 SHC1 SHC2 SHC3 SHC4 SKIC2 SLC10A2 SLC11A1 SLC22A17 SLC29A3 SLC40A1 SLIT1 SLIT2 SLPI SLURP1 SOCS1 SOCS3 SOD1 SORT1 SOS1 SOS2 SP1 SPAG11A SPAG11B SPINK5 SPP1 SRC SST SSTR1 SSTR2 SSTR5 STAB2 STAT1 STAT3 STC1 STC2 STING1 SYK SYTL1 TAC1 TACR1 TAFA1 TAFA2 TAFA3 TAFA4 TAFA5 TANK TAP1 TAP2 TAPBP TAPBPL TBK1 TCF7L2 TCHHL1 TEC TEK TFR2 TFRC TG TGFA TGFB1 TGFB2 TGFB3 TGFBR1 TGFBR2 TGFBR3 THBS1 THPO THRA THRB TIE1 TINAGL1 TK2 TKFC TLR1 TLR2 TLR3 TLR4 TLR7 TLR8 TMPRSS6 TMSB10 TMSB15A TMSB15B TMSB4X TMSB4Y TNC TNF TNFAIP3 TNFRSF10A TNFRSF10B TNFRSF10C TNFRSF10D TNFRSF11A TNFRSF11B TNFRSF12A TNFRSF13B TNFRSF13C TNFRSF14 TNFRSF17 TNFRSF18 TNFRSF19 TNFRSF1A TNFRSF1B TNFRSF21 TNFRSF25 TNFRSF4 TNFRSF6B TNFRSF8 TNFRSF9 TNFSF10 TNFSF11 TNFSF12 TNFSF13 TNFSF13B TNFSF14 TNFSF15 TNFSF18 TNFSF4 TNFSF8 TNFSF9 TOR2A TPM2 TPT1 TRAF3 TRH TRHR TRIM22 TRIM27 TRIM5 TRPC4AP TSHB TSHR TSLP TUBB3 TXK TXLNA TYK2 TYMP TYROBP UBR1 UBXN1 UCN UCN2 UCN3 ULBP1 ULBP2 ULBP3 UMODL1 UNC93B1 UTS2 UTS2B VAV1 VAV2 VAV3 VCAM1 VDR VEGFA VEGFB VEGFC VEGFD VGF VIM VIP VIPR1 VIPR2 VTN WFDC2 WFIKKN1 WNT5A XCL1 XCL2 XCR1 ZAP70 ZC3HAV1 ZC3HAV1L ZYX

Column: Table1.xlsx-PCD_related_genes-AATF
Genes (1504): ABCA2 ABCB9 ABCC1 ABHD2 ABHD4 ABL1 ABL2 ACAA2 ACACA ACER2 ACKR3 ACO1 ACP2 ACP5 ACSF2 ACSL1 ACSL3 ACSL4 ACSL5 ACSL6 ACTB ACTN4 ACVR1 ACVR1B ADCY10 ADGRE2 ADGRG1 ADORA1 ADPRS ADRA1A ADRB2 AEN AFP AGA AGER AGT AGTR2 AIFM1 AIFM2 AIM2 AIRE AKR1C1 AKR1C2 AKR1C3 AKT1 AKT2 AKT3 ALOX12 ALOX15 ALOX5 AMBRA1 ANGPTL2 ANGPTL4 ANKRD13C ANXA5 ANXA6 AP1B1 AP1G1 AP1M1 AP1M2 AP1S1 AP1S2 AP1S3 AP3B1 AP3B2 AP3D1 AP3M1 AP3M2 AP3S1 AP3S2 AP4B1 AP4E1 AP4M1 AP4S1 APAF1 APOBEC3G APPL1 AR ARF1 ARF6 ARHGDIB ARHGEF2 ARHGEF7 ARL6IP5 ARL8B ARMC10 ARRB2 ARSA ARSB ARSG ASAH1 ASAH2 ATF3 ATF4 ATF6 ATG101 ATG13 ATG14 ATG2A ATG2B ATG5 ATG7 ATM ATP10B ATP13A2 ATP23 ATP2A1 ATP2A3 ATP5IF1 ATP5MC3 ATP6AP1 ATP6V0A1 ATP6V0A2 ATP6V0A4 ATP6V0B ATP6V0C ATP6V0D1 ATP6V0D2 ATP6V0E1 ATP6V0E2 ATP6V1A ATP6V1B1 ATP6V1B2 ATP6V1C1 ATP6V1C2 ATP6V1D ATP6V1E1 ATP6V1E2 ATP6V1G1 ATP6V1G2 ATP6V1H ATP7A ATP7B AUP1 AURKA AVP BACH1 BAD BAG1 BAG3 BAG5 BAG6 BAK1 BAX BBC3 BCAP31 BCAR1 BCL10 BCL2 BCL2A1 BCL2L1 BCL2L10 BCL2L11 BCL2L12 BCL2L14 BCL2L15 BCL2L2 BCL3 BCLAF1 BDKRB2 BDNF BECN1 BID BIK BIRC2 BIRC3 BIRC5 BIRC6 BLK BLOC1S1 BLOC1S2 BMF BMP4 BMP5 BMP6 BMPR1B BNIP3 BNIP3L BOK BORCS5 BORCS6 BRAF BRCA1 BRCA2 BRMS1 BRSK2 BSG BST2 BTK C9orf72 CA9 CAAP1 CALCOCO2 CALR CAMK2B CAMKK2 CAMP CAPN1 CAPN2 CAPNS1 CAPZB CARS1 CASP1 CASP10 CASP12 CASP2 CASP3 CASP4 CASP5 CASP6 CASP7 CASP8 CASP8AP2 CASP9 CAV1 CBL CBS CCAR2 CCDC178 CCK CCN1 CCN2 CCN6 CCND1 CCR4 CCR7 CD14 CD151 CD164 CD24 CD27 CD28 CD2AP CD300A CD36 CD38 CD3E CD4 CD44 CD5 CD63 CD68 CD70 CD74 CD84 CD8A CD8B CDC37 CDC42 CDCP1 CDH1 CDH2 CDH3 CDIP1 CDK11A CDK11B CDK4 CDK5 CDK5R1 CDK6 CDKN1A CDKN1B CDKN2A CDKN2D CDKN3 CEACAM1 CEACAM3 CEACAM5 CEACAM6 CEBPB CEMIP CFD CFLAR CHAC1 CHCHD10 CHEK2 CHGA CHMP1A CHMP2A CHMP2B CHMP3 CHMP4A CHMP4B CHMP4C CHMP5 CHMP6 CHMP7 CHUK CIB1 CIDEB CISD1 CISD2 CLDN1 CLEC16A CLN3 CLN5 CLNK CLTA CLTB CLTC CLTCL1 CLU COA8 COL13A1 COL2A1 COL4A2 CP CPEB2 CPLX2 CPT1A CPTP CRADD CREB3 CREB3L1 CRH CRIP1 CRYAB CS CSF1 CSF2 CSF3 CSNK2A1 CSNK2A2 CSPG4 CTDSP2 CTH CTNNA1 CTNNB1 CTNND1 CTNS CTSA CTSB CTSC CTSD CTSE CTSF CTSG CTSH CTSK CTSL CTSO CTSS CTSV CTSW CTSZ CTTN CUL1 CUL2 CUL3 CUL4A CUL5 CX3CL1 CX3CR1 CXCL1 CXCL12 CXCL8 CXCR3 CXCR4 CYBB CYCS CYLD CYP1B1 DAB2IP DAP DAP3 DAPK1 DAPK2 DAPK3 DAPL1 DAXX DBH DBT DCC DCN DDIAS DDIT3 DDIT4 DDRGK1 DDX3X DDX47 DDX5 DEDD DEDD2 DEF8 DELE1 DEPDC5 DEPP1 DEPTOR DFFA DFFB DHRSX DIABLO DIAPH1 DIDO1 DLAT DLD DLST DNAJA1 DNAJC10 DNASE2 DNASE2B DNM1L DOCK1 DPF2 DPP4 DRAM1 DRAM2 DSTN DSTYK DYRK2 E2F1 E2F2 EDA2R EDIL3 EEF1A1 EEF1A2 EEF2K EGF EGFR EIF2AK2 EIF2AK3 EIF2AK4 EIF2S1 EIF4G1 EIF4G2 ELANE ELAPOR1 ELK1 ELL3 EMC2 ENDOG ENO1 ENTPD1 ENTPD4 EP300 EPHA2 EPHB6 EPM2A EPO ERBB2 ERBB3 ERCC4 ERCC6 ERN1 ERN2 ERO1A ERP29 ETV4 EXOC1 EXOC4 EXOC7 EXOC8 EYA1 EYA2 EYA3 EYA4 EZH2 EZR FADD FADS2 FAF1 FAIM FAIM2 FAM162A FANCD2 FAS FASLG FASN FASTK FBH1 FBXL2 FBXO7 FBXW7 FDFT1 FDX1 FEM1B FER FERRY3 FES FEZ1 FEZ2 FGA FGB FGF10 FGF2 FGFR1 FGFR3 FGG FGR FHIT FIGNL1 FIS1 FLCN FLNA FLNB FN1 FNIP2 FOXF1 FOXK1 FOXK2 FOXO1 FOXO3 FOXP3 FSTL1 FTH1 FTL FTMT FUCA1 FXN FYCO1 FYN FZD5 FZD9 G0S2 G6PC2 G6PD GAA GAB2 GABARAP GALC GALNS GAPDH GATA1 GATA2 GATA4 GBA1 GCC2 GCLC GCLM GCSH GDF2 GDNF GFAP GFRAL GGA1 GGA2 GGA3 GGCT GHITM GIT1 GLA GLB1 GLI2 GLO1 GLS GLS2 GLUD1 GLUD2 GM2A GNAI2 GNAI3 GNPTAB GNPTG GNS GOLGA2 GOT1 GPER1 GPR137 GPR137B GPR15 GPR153 GPSM1 GPX1 GPX4 GRHL2 GRINA GSDMA GSDMB GSDMC GSDMD GSDME GSK3A GSK3B GSKIP GSS GSTP1 GUSB GZMB HACD2 HAVCR2 HAX1 HDAC1 HDAC6 HERC1 HERPUD1 HEXA HEXB HGF HGS HGSNAT HIC1 HIF1A HINT1 HIP1 HIP1R HIPK1 HIPK2 HK2 HMCN1 HMGA1 HMGB1 HMGB2 HMGCR HMOX1 HNRNPK HPS6 HRAS HRC HRK HSBP1 HSP90AA1 HSP90B1 HSPA1A HSPA1B HSPA5 HSPA8 HSPB1 HSPB8 HTR2B HTRA1 HTRA2 HTT HUWE1 HYAL1 HYAL2 HYOU1 ICAM1 IDS IDUA IFI16 IFI27 IFI27L1 IFI27L2 IFI6 IFNA1 IFNAR1 IFNAR2 IFNB1 IFNG IFNGR1 IFNGR2 IGF1 IGF1R IGF2R IKBKB IKBKE IKBKG IL10 IL10RA IL12A IL13 IL13RA2 IL17A IL17RA IL18 IL19 IL1A IL1B IL1R1 IL1RAP IL2 IL20RA IL33 IL4 IL4R IL6 IL6R IL7 ILK INCA1 INF2 ING2 ING5 INHBA INHBB INS INSRR IQGAP1 IREB2 IRF1 IRF2 IRF9 IRGM ITGA2 ITGA3 ITGA4 ITGA5 ITGA6 ITGA8 ITGAM ITGAV ITGB1 ITGB3 ITGB4 ITM2C ITPR1 ITPR3 ITPRIP IVNS1ABP JAK1 JAK2 JAK3 JMY JUN KAT5 KAT8 KDM1A KDM3A KDM4A KDR KEAP1 KIF1B KIF25 KIF2C KIT KITLG KL KLF12 KLHL22 KLHL3 KRAS KRT18 KRT8 KXD1 LACRT LAMA3 LAMB3 LAMC2 LAMP1 LAMP2 LAMP3 LAMTOR1 LAMTOR2 LAMTOR3 LAMTOR4 LAMTOR5 LAPTM4A LAPTM4B LAPTM5 LARP1 LAT LAT2 LATS1 LCK LEP LEPR LGALS1 LGALS12 LGALS3 LGALS8 LGALS9 LGMN LIAS LIPA LIPT1 LIPT2 LMNA LMNB1 LMNB2 LMO3 LPAR1 LPAR2 LPCAT3 LRP1 LRRK2 LRSAM1 LTB4R2 LTBR LTF LY96 LYN LZTS1 M6PR MADD MAEL MAGEA3 MAN2B1 MANBA MAP1LC3A MAP1LC3B MAP1LC3C MAP2K1 MAP2K2 MAP2K5 MAP3K5 MAP3K7 MAP6 MAPK1 MAPK11 MAPK14 MAPK15 MAPK3 MAPK7 MAPK8 MAPK8IP1 MAPK8IP2 MAPK9 MAPT MARCHF7 MARK4 MAVS MAZ MCL1 MCOLN1 MCU MDM2 MEFV MEGF11 MELK MET MFF MFN2 MFSD8 MGAT5 MIA MID2 MIF MILR1 MKNK2 MLH1 MLKL MLLT11 MLST8 MMP1 MMP11 MMP13 MMP2 MMP9 MNT MNX1 MOAP1 MPO MPV17L MRGPRX2 MRTFA MSH2 MSH6 MSLN MSX1 MT1G MT3 MTA1 MTCL1 MTCL2 MTCL3 MTDH MTF1 MTM1 MTMR3 MTMR4 MTMR8 MTMR9 MTOR MTUS2 MUC1 MUL1 MYBBP1A MYC MYD88 MYH10 MYH14 MYH9 MYL6 MYLK MYO5A NACC2 NAGA NAGLU NAGPA NANOS3 NAPSA NAT1 NBN NCK1 NCK2 NCOA4 NDEL1 NDUFA13 NDUFS3 NEDD4 NEU1 NFATC4 NFE2L2 NFKB1 NFS1 NGF NGFR NHERF1 NKX3-1 NLE1 NLRC4 NLRP1 NLRP2 NLRP3 NLRP6 NLRP7 NME5 NMT1 NOC2L NOD1 NOD2 NOG NOL3 NONO NOS3 NOTCH1 NOTCH3 NOX1 NOX3 NOX4 NPC1 NPC2 NPRL2 NQO1 NR4A2 NR4A3 NRAS NRBP2 NT5C NT5E NTF3 NTRK1 NTRK2 NUPR1 OGG1 OLFM3 OPA1 OPTN ORMDL3 OSBPL7 OTUB1 P2RX4 P2RX7 P4HB PADI4 PAFAH1B2 PAK1 PAK2 PAK3 PAK4 PAK5 PARK7 PARP1 PARP2 PAWR PBK PCBP1 PCBP2 PCGF2 PCK2 PDCD10 PDCD4 PDCD5 PDCD6 PDCD6IP PDGFB PDGFRB PDHA1 PDHB PDIA3 PDK1 PDK2 PDK4 PDLIM1 PDPK1 PDX1 PEA15 PEBP1 PELI3 PERP PF4 PFKFB3 PGAM5 PGD PHB1 PHB2 PHF23 PHIP PHKG2 PHLDA2 PHLDA3 PI4KB PIAS4 PIDD1 PIH1D1 PIK3C2A PIK3C3 PIK3CA PIK3CB PIK3CD PIK3CG PIK3R1 PIK3R2 PIK3R3 PIKFYVE PIM2 PIN1 PINK1 PIP4K2A PIP4K2B PIP4K2C PIP4P1 PJVK PLA2G15 PLA2G3 PLA2G4A PLA2G7 PLAGL2 PLAT PLAU PLAUR PLCG1 PLEKHF1 PLEKHM1 PLEKHM2 PLG PLK1 PLK2 PLK3 PLPP2 PLSCR3 PMAIP1 PML POLB POLDIP2 POU4F1 POU4F2 PPARD PPARG PPIA PPID PPIF PPM1F PPP1CA PPP1R13B PPP1R15A PPP2CA PPP2R1A PPP2R1B PPP2R2A PPP2R2D PPP2R5A PPP3CA PPP3CC PPP3R1 PPT1 PPT2 PRAG1 PRDX2 PRDX4 PRELID1 PRF1 PRKAA1 PRKAA2 PRKAB1 PRKAB2 PRKACA PRKACG PRKAG1 PRKAG2 PRKAG3 PRKCA PRKCB PRKCD PRKCI PRKCQ PRKCZ PRKD1 PRKDC PRKN PRKRA PRNP PRODH PROM2 PRP4K PRTN3 PSAP PSAPL1 PSEN1 PSMD10 PSME3 PTEN PTGDR PTGDS PTGIS PTGS2 PTH PTHLH PTK2 PTK2B PTK6 PTPMT1 PTPN1 PTPN11 PTPN2 PTPN22 PTPRC PTRH2 PTTG1IP PYCARD QARS1 QSOX1 RAB34 RAB39B RAB3A RAB3GAP1 RAB3GAP2 RAB7A RAB8A RAC1 RAC2 RACK1 RAD9A RAF1 RALB RANBP9 RASIP1 RB1 RB1CC1 RBCK1 RBL2 RELA RET RETREG1 RETREG3 RFFL RGR RHEB RHOA RHOB RHOG RHOT1 RHOT2 RIPK1 RIPK2 RIPK3 RMC1 RNF146 RNF152 RNF181 RNF183 RNF186 RNF31 RNF34 RNF41 RNF5 ROCK1 RPL11 RPL26 RPL8 RPS27L RPS3 RPS6KB1 RPS7 RPTOR RRAGA RRAGB RRAGC RRAGD RRP8 RTKN2 RTL10 RUBCN RUBCNL RUFY4 RYR1 RYR2 S100A13 S100A4 S100A8 S100A9 SAT1 SAT2 SATB1 SCAF11 SCARB2 SCFD1 SCG2 SCN2A SCOC SCRT2 SDCBP SEC22B SELENOK SELENOS SEMA7A SENP1 SEPTIN4 SERINC3 SERPINA1 SERPINE1 SESN1 SESN2 SESN3 SFN SFPQ SFRP1 SFRP2 SGMS1 SGPL1 SGPP1 SGSH SH3BP4 SH3GLB1 SH3RF1 SHARPIN SHC1 SHH SHISA5 SIAH1 SIAH2 SIK1 SIK2 SIRPA SIRT1 SIRT2 SIRT3 SIVA1 SKIL SKP2 SLC11A1 SLC11A2 SLC17A5 SLC1A5 SLC25A5 SLC2A1 SLC31A1 SLC35F6 SLC38A9 SLC39A14 SLC39A8 SLC3A2 SLC40A1 SLC7A11 SLC8A1 SMAD3 SMAD4 SMCR8 SMG1 SMPD1 SNAI1 SNAI2 SNAP23 SNAPIN SNCA SNRNP70 SNW1 SNX16 SNX32 SNX4 SNX5 SNX6 SOD1 SOD2 SORL1 SORT1 SP1 SP100 SPAG9 SPATA2 SPHK2 SPIB SPINK1 SPTLC1 SPTLC2 SQLE SQSTM1 SRC SREBF1 SREBF2 SRPX SST SSTR3 SSTR5 STAT1 STAT2 STAT3 STAT4 STAT5A STAT5B STAT6 STBD1 STEAP3 STING1 STK11 STK24 STK25 STK3 STK4 STRADB STUB1 STX4 STXBP1 STXBP2 STYXL1 SUMF1 SUPT5H SVIP SYK SYNPO2 SYTL4 SYVN1 TAAR5 TAAR9 TAB2 TAB3 TAF9 TAF9B TBC1D14 TBC1D25 TBK1 TCF7L2 TCIRG1 TERT TEX264 TF TFDP1 TFDP2 TFEB TFPT TFRC TGFB1 TGFB2 TGFBR1 THBS1 TICAM1 TICAM2 TIGAR TIMM50 TIMP1 TIMP3 TIRAP TLE1 TLE5 TLK2 TLN1 TLR2 TLR3 TLR4 TM2D1 TMBIM1 TMBIM6 TMC8 TMEM102 TMEM106B TMEM109 TMEM117 TMEM14A TMEM150A TMEM150B TMEM150C TMEM161A TMEM39A TMEM39B TMEM59 TNF TNFAIP3 TNFRSF10A TNFRSF10B TNFRSF10C TNFRSF12A TNFRSF19 TNFRSF1A TNFRSF1B TNFRSF25 TNFSF10 TNFSF12 TNK2 TOMM7 TOPORS TP53 TP53BP2 TP53INP1 TP53INP2 TP63 TP73 TPCN1 TPCN2 TPD52L1 TPM1 TPP1 TPT1 TRADD TRAF1 TRAF2 TRAF5 TRAF7 TRAP1 TREM2 TRIAP1 TRIB3 TRIM13 TRIM14 TRIM21 TRIM22 TRIM27 TRIM31 TRIM32 TRIM34 TRIM38 TRIM39 TRIM5 TRIM6 TRIM65 TRIM68 TRIM8 TRIML1 TRIML2 TRPM7 TSC1 TSC2 TSG101 TSLIG3A TSPO TUBB3 TWIST1 TXNDC12 TYK2 TYROBP UACA UBA5 UBB UBE2C UBE2K UBE2U UBE4B UBQLN1 UBQLN2 UBQLN4 UCHL1 UFC1 UFL1 UFM1 ULK1 UMOD UNC13D UNC5B UQCRC1 URI1 USP10 USP13 USP21 USP28 USP30 USP33 USP36 USP47 UVRAG VAMP7 VAMP8 VDAC1 VDAC2 VDAC3 VEGFA VNN1 VPS13C VPS13D VPS26A VPS26B VPS33A VPS33B VPS35 VPS37A VPS4A VTN WAC WASHC1 WDFY3 WDR24 WDR35 WDR41 WDR6 WDR81 WIPI2 WNT4 WWOX XBP1 XIAP YAP1 YBX3 YWHAB YWHAE YWHAG YWHAH YWHAQ YWHAZ ZBP1 ZBTB7A ZC3H12A ZC3HC1 ZDHHC3 ZEB1 ZEB2 ZFYVE16 ZKSCAN3 ZMPSTE24 ZMYND11 ZNF205 ZNF304 ZNF32 ZNF385A ZNF385B ZNF622 ZSWIM2
